Gene lists read by software from the paper's tables and supplementary files (Rummagene). Names were converted to human gene symbols, whatever the organism studied; row order is not kept.

Genes (327): SART3 EEA1 MCF2L NKX6-1 DPP4 APPBP2 DDX6 ZNF669 PTGER3 CEP295 HACD3 STAP1 MINDY2 KAT6B PHF8 TCF3 PLK3 TTC17 TMEM38B CD160 SHPK CXCL8 SYNE1 ATG10 RAB2A MLLT11 PEX11B ZSCAN12 MSI1 IKZF2 MTOR CEACAM21 NOL9 CCNA2 ZNF764 SCARB1 RSL1D1 LETM1 DOCK10 TCL1B HGSNAT COG5 SUV39H2 FAR2 ISG20L2 TNK2 PPP1R8 BAG5 CHM SYNJ2 CCR9 NPM1 FNDC3A RBM48 PIK3C2B FTO ZNF362 FERMT2 GRSF1 GPR18 MCCC2 SBNO1 KLF7 TSPAN15 DYNC2LI1 SLITRK5 SIX5 TMEM80 LYRM2 CAMKMT RAD51D GPSM2 COL5A1 COQ8A RPS14 PIGK YME1L1 EXOSC2 N4BP3 DIXDC1 CLDN10 CD96 HMCES DNASE2B ID3 BRD3 FAM216A MMP25 TM7SF3 GORASP2 TRAF3IP2 ESRRA CROT PUS1 NPM3 ADH6 KCNG1 UBE2J1 ASPHD1 B3GALNT1 GCNT4 PBX2 PPP2R3A TRMO SP2 ZNF652 KLHL3 MGAT4A FMC1-LUC7L2 AGMAT RRP7A LTB ZMYND11 KLHL22 URB1 ABHD18 DTNB MAB21L2 ANKH GOSR1 TTC9 HOXB2 LRCH3 ANXA9 LARGE1 CAMK1G MIEF1 HPCAL4 ART3 COX16 MBD3 RPS28 COX7A2 MED6 KPNA6 ZDHHC11 TRA NOP53 NEURL1 TRAPPC2 MAN1C1 PAICS WDR82 BOLA2 ELOVL4 SPTBN1 NOTCH2 CYP2C9 ZNF493 C10orf95 GABRA5 CYB5A ME1 PAIP1 ATM FOSB ZNF639 GTF2A1 BNIP3 CALR EEF1D POLR2D PSG11 TTBK2 TRPC1 RNF114 SERBP1 CFDP1 CASKIN2 CDC14A PCBP3 VPREB3 TUFT1 ZNF135 PPP2R1B BAALC CLEC11A TZMP1 NTRK3 OVOL1 SMPD1 MTRF1L TP53TG5 UTF1 NPAS2 SCN3A KCNMB4 BRCA2 TPO COL16A1 KIF17 DSP GATA3 ACE2 BANK1 CCR6 TSPAN13 BTG2 TPD52 KBTBD4 SLC6A14 LRRN3 OR2J3 GNL3L IL27RA LSM5 TSPAN31 IPO7 NMT2 DMXL2 FLT3LG GP2 INPP5B AHCYL1 ZNF419 ADGRA2 YIPF6 AASDHPPT CSH1 CBX5 PREPL SYN3 TOR1AIP2 SULT1C2 CACYBP ZCWPW1 CTBP2 CAMTA1 CORO2B ATP5MC2 ACSBG1 PRX POLE3 TNFRSF25 CASP2 KLC2 GLYR1 CNNM2 PA2G4 SMC5 ARK2N DHFR WIPF2 HSPA1L GAL3ST4 PGPEP1 HLF ZNF587B TK2 CASP8 NR1D1 ECE2 TRPC5 EXOSC1 CD40 GON4L PSPN ESR1 PFAS TRPM6 RPS2 HAUS5 XIAP PAPOLG PHC3 PDE6D SCN8A GRIN2C DDX27 EZH1 THPO SPRY2 SLC17A1 DHODH SLK WWOX C2CD3 NREP PKNOX1 BCL7A ZNF440 CD248 SYCE1L LTK EFHC2 CEP112 CEP43 AP5S1 PTPRK SCAI NIPAL3 LOC100652777 RBM8A ALG8 ZNF500 CYLD MAST4 POGLUT2 TM2D1 CD83 TPI1 KHSRP NRP2 SCNN1A UCN ZNF264 B3GALT2 SCLY NR2E3 FBXO38 FAM124B MPRIP MAPK4 ANKRD12 MSMO1 DPYSL4 COL6A1 NOP14 AKR1C2 ZBTB7A SLC11A2 IDS MTMR1 ALDH6A1 SCN11A NCOA1 GNAL
Column: 1590465.f1.xlsx-up-down-up
Caption: Table 1: all up- and downregulated differentially expressed genes  Click here for additional data file

Genes (438): GABRR1 EFHD2 QSOX1 HPR ASS1 GNAS NAV3 RGS2 CEBPD GLI3 ASMT NPTX1 ASRGL1 RPRD2 DLGAP4 CBLB ACAA2 WASHC4 CDYL TRA2A SOWAHC TNIP3 RNGTT FOXD1 TRPM3 EPB41L4A OLFML2B ACOT9 PDE3A ING1 CTDSPL EHMT2 KIDINS220 IL9R PCDH17 LRRFIP1 ITGA2B BMP6 HEATR6 SLC1A6 SHCBP1L PCTP TSN GPR135 KCNMA1 CBS IL22RA1 ECHDC3 GHRHR TIMP1 STX5 GDF9 KCND3 SOS2 KDELR1 CHAF1A NR4A1 SYN1 SH3BGRL NPAS3 CCR4 RPA4 ENTPD3 RUFY1 NUAK1 CRHR2 TLN2 HLA-C HOMER1 RNASE1 PPP1R3D EIF3A HLA-DQB1 SNAI2 PTTG1 PTEN MR1 NXF1 OTUD7B LDLR MLLT10 CCIN RORB OASL TRIP12 TRPC4 ZNF281 GPR88 RNF130 PSG9 INPP4A HMGXB4 ICAM4 FAM110B LBP ICAM1 TLX2 CES1 SPAG8 NCOA3 USP33 NPY1R RTCB NR1H4 PARP1 MYL12A POLR3G GREB1L SYT11 ADGRG3 NUDT6 HBS1L GFRA2 SHROOM2 SSH1 SEZ6L BMX LPL CLU KRT24 DDIT4 ITGB1BP2 PCNX1 SON SLC67A2 HOXC4 MTMR3 HBA1 PTN MECOM CPM AKTIP OAS3 DUSP3 SRSF7 MEGF9 KCNK1 DMWD SPINK5 RRAGA MACROH2A1 UBAP2L TBCE MAPK14 TMEM183A MSR1 ITGB3 FGFR3 DIAPH2 SLC7A7 ADNP2 C1orf21 PDP1 GNAO1 YY1AP1 EEF2 PPFIBP1 COG2 UNC93A GNAT1 ADORA2B CAPN6 CCZ1 CTSB TSPO2 STK38 PARP11 ACVR1B SFTPB VDAC2 MTMR10 FLVCR2 CBX4 MAP2K7 CYP1B1 APLP2 MAP2K6 FPR3 MYCBP2 ZBTB38 CES3 ATG16L1 CRYBA1 LDLRAD4 VCAN MYO10 STS NFKBIA ZKSCAN8 NF1 P2RX1 TGFBI GABARAPL2 SMG7 RUFY3 PGK1 HNRNPH2 RNF115 LRRFIP2 DHX35 TRIM10 EPOR AGPAT1 RRM2 ZC3H7B RAB9A CMKLR1 SYNM SLC43A1 HLA-DPA1 BPNT1 DUSP2 CXXC4 MRPS15 CHAT ABI2 MDH2 PLOD1 ETFDH MID1 PHIP CCRL2 U2AF1 BFSP1 UFSP2 MS4A5 IL1RN VCAM1 SORT1 POLR3C PLCH1 GNAI2 BRAP ASPN CHIA DUSP6 MANBA AREG FLT3 ITSN2 TAL1 RSRC1 BST2 EDN3 TSC22D3 ASXL1 MGAT4B HGD TMEM144 REEP5 AIMP2 IVNS1ABP PCGF2 CORIN RIPK2 HCCS ALKBH1 RGS5 CDK3 DRC8 ST14 AURKA AAGAB CD163 CGGBP1 OR2C1 MOCS1 PDE4D SATB2 KIF5B CA12 PRKDC PCDH11X ECPAS CDH19 TPSAB1 PRDX2 PML CTSZ CETP GZMH SCO2 FGF7 ARRB2 KLF9 HADHB FKBP5 MCM4 TIMM17A ITGB4 ZNF407 NINL PPP2R5B SOCS1 SYNCRIP LRP1 MAFG RBM15B XAF1 FRK CA2 PSMD1 TNFAIP3 ANXA4 CEACAM7 BTNL3 IRAK3 ABCC6 F2R SPATS2L PRRC1 NEK1 SEMA3C KRT23 EGR4 TOX PROX1 KIF18A BTG1 AMFR FANCI CADM1 IL18RAP SEC23IP SETBP1 FSTL1 ARIH2 SLC25A20 ARHGEF15 TNPO3 RPS6KA6 POMZP3 KCNE5 CCNB1 APOC1 ACTL6B WDR1 PKM PRELP ATP5F1B SYNGR1 BPNT2 IFNW1 PYHIN1 SLA S1PR5 ALDH2 CPVL CREM EDN1 SUPT20H AVIL SGCD ETFA PSMD11 GPR153 SERPINB3 SP100 ACTN2 PDE4A TMEM248 OSBPL1A HIC2 PTPRM AKAP13 LARP4B PTPN2 LILRB4 CD151 GALNT10 ETV1 LAP3 SPIN2A FBLN1 ENC1 SH3BP5 HSPB6 PLSCR1 HFE CASP1 FRMD4A ARIH1 PINK1 LIMS1 SAP30 MYO6 HIC1 BGN USP39 LANCL2 PEF1 EXT1 GTF2H1 HLA-G H2BC15 TBC1D8 TNPO1 HNRNPM FDFT1 MCMBP CST7 SPTLC2 CD86 ADGRL3 LMTK1 IL18R1 SMAD1 RAP2A ATP1B3 TFDP1 EPHB1 MAP4K4 NRDC HPSE PDE5A KCTD14 ZSCAN9 RTCA ABHD6 KYNU ARID4B MCHR1 ERCC3 CIB2 TMPRSS2 SLC12A3 NME8 SQOR PAX2 SSRP1 PDCD6 SLC27A2 HERPUD1 SSX2IP MLANA OGT ZNF345 EPHX3
Column: 1590465.f1.xlsx-up-down-down
Caption: Table 1: all up- and downregulated differentially expressed genes  Click here for additional data file

Genes (765): ECHDC3 CEP295 RPS14 B3GALNT1 PARP1 HLA-DPA1 ATG10 UCN GPR135 RTCA MTMR3 POLR2D ST14 OLFML2B ASPN PCNX1 CFDP1 CASP1 GZMH ZCWPW1 COL16A1 LSM5 UNC93A FAR2 HNRNPH2 RAB2A EEF2 GP2 CORIN PSMD1 DUSP2 NPAS3 PAICS HBA1 KCNMA1 GABRR1 ZNF440 MSI1 GOSR1 ZNF669 SLC11A2 MINDY2 PHIP ZMYND11 NPM3 NOP53 ITGB3 QSOX1 ADH6 TNFRSF25 HPSE SP100 KHSRP PTTG1 FBXO38 HADHB LOC100652777 SYNGR1 TPI1 GPSM2 PBX2 RNF114 AKR1C2 NINL SMAD1 HAUS5 AKTIP SUPT20H PEF1 SPTBN1 POLR3C ISG20L2 ME1 NOL9 OVOL1 SFTPB CPVL HIC1 CAMTA1 GNAI2 CBX4 SLK CCIN PDP1 NOTCH2 FOXD1 ZC3H7B LTB LPL AP5S1 SRSF7 ZKSCAN8 TCL1B ZSCAN9 LRRFIP1 NUAK1 SCAI NR1H4 PLOD1 CD40 MAPK14 U2AF1 BRAP MYO6 YY1AP1 NFKBIA RBM8A POMZP3 MACROH2A1 MSMO1 ICAM1 TRMO CALR NIPAL3 H2BC15 IDS PYHIN1 UBE2J1 RPS6KA6 SOS2 PCTP TIMM17A CEP43 RRAGA SEC23IP CGGBP1 DPYSL4 TSPAN15 ATP5F1B ARIH2 CLU ABHD18 ARIH1 CCR9 TCF3 TSPAN31 MGAT4A CBX5 SPIN2A PPP1R3D ZNF345 KLC2 MYO10 FANCI PINK1 ANKRD12 FDFT1 CRYBA1 HPCAL4 GREB1L SHROOM2 PSG11 PML SMPD1 DUSP3 PCBP3 ZDHHC11 ZNF493 EIF3A CREM LARP4B HLA-DQB1 FLT3 BRD3 BRCA2 FNDC3A TGFBI GRIN2C CBS TNPO3 PUS1 MSR1 RSL1D1 NRP2 SERPINB3 LAP3 CLEC11A STK38 AVIL GDF9 GNAO1 MAP2K6 INPP4A NCOA3 C2CD3 PLK3 CEP112 ATM CIB2 LIMS1 MOCS1 FTO ZNF500 IRAK3 ASMT ZNF362 PRKDC HOXC4 PCGF2 TP53TG5 ASRGL1 ETFA SH3BGRL IPO7 KDELR1 GLI3 TNIP3 RNASE1 FGF7 MCF2L C10orf95 PTGER3 EXOSC2 ACVR1B BTG2 SATB2 AMFR TMEM80 AASDHPPT SLC17A1 ARHGEF15 PTEN GATA3 KAT6B MANBA MCM4 AIMP2 FLT3LG IL22RA1 GAL3ST4 TRPC4 COL5A1 GPR88 TK2 TMEM38B KCNE5 ZNF639 TRA TSC22D3 NUDT6 ATP5MC2 SLC7A7 ITSN2 TTC9 SLA ZNF281 NKX6-1 SMG7 AAGAB LMTK1 ZNF407 RPS2 ITGB1BP2 DTNB MEGF9 CDH19 ZNF264 DIXDC1 GCNT4 N4BP3 OR2J3 COX16 TRAPPC2 GNAL ASPHD1 DIAPH2 CTBP2 RRP7A SMC5 IL27RA S1PR5 ALKBH1 HSPA1L ATP1B3 EXOSC1 GLYR1 HLA-G MIEF1 OTUD7B ACTL6B LRP1 PTPN2 FOSB OASL SOWAHC PLCH1 PLSCR1 ACE2 KIF17 RPA4 LTK DHFR PAPOLG APLP2 ECPAS USP33 PREPL TPO F2R SSRP1 YME1L1 FKBP5 HMCES CHAF1A SLC12A3 DUSP6 PEX11B SERBP1 B3GALT2 KLHL3 KIDINS220 SYNCRIP AURKA TBC1D8 CADM1 DDX27 EPOR MGAT4B LRCH3 BMX NCOA1 BPNT2 TAL1 GALNT10 NME8 UTF1 PCDH17 PROX1 DHODH TTC17 IL1RN CMKLR1 FGFR3 CAMKMT DDX6 SP2 CES3 GPR153 SPTLC2 PAX2 CLDN10 COG2 GPR18 NR1D1 ACSBG1 POLR3G CD248 TIMP1 YIPF6 HPR ARRB2 ENTPD3 OSBPL1A SOCS1 HACD3 ETFDH CDYL CD96 SHCBP1L KPNA6 MLLT11 CNNM2 MCMBP SYN1 WIPF2 HOMER1 SQOR COX7A2 SYCE1L NTRK3 BFSP1 POGLUT2 VCAN DMXL2 CHAT URB1 NEURL1 EHMT2 ENC1 FMC1-LUC7L2 HMGXB4 BGN SIX5 PTN CETP MECOM TOR1AIP2 SYNJ2 PFAS BNIP3 P2RX1 CEACAM21 KLF9 MLLT10 NPY1R ADGRL3 IL18RAP MAP2K7 PTPRM AGMAT NEK1 HOXB2 ASS1 BCL7A ZBTB7A PHF8 LBP SORT1 CES1 CASKIN2 PSPN MAB21L2 COG5 XAF1 PPP1R8 MBD3 SGCD GABARAPL2 DYNC2LI1 NOP14 TMEM144 ALDH6A1 HGSNAT ZNF135 CTSZ EDN1 ATG16L1 ADGRA2 TTBK2 GTF2A1 GABRA5 BPNT1 HBS1L SLC43A1 MID1 TUFT1 RGS5 DHX35 CCNB1 KRT24 CEBPD UBAP2L RNF115 TRIP12 MAST4 TSPO2 PPP2R5B RGS2 ZNF652 SCN3A ASXL1 ABCC6 NXF1 ANKH INPP5B IKZF2 HNRNPM NPM1 RAB9A ACTN2 FRMD4A SPRY2 RTCB FLVCR2 EEF1D CD86 IFNW1 THPO GNAS KIF5B NPTX1 ZBTB38 APPBP2 PIGK ALG8 SSX2IP TPD52 PRELP CAPN6 MR1 MMP25 PDE4D KCNMB4 CYB5A ZNF587B IL18R1 FAM110B VPREB3 ANXA4 ZNF419 OAS3 RSRC1 DOCK10 ZNF764 PRRC1 ABHD6 MAP4K4 CORO2B SCO2 BAG5 STS PGK1 SCLY HFE MAPK4 TRA2A ACOT9 CDC14A CXXC4 SNAI2 BTNL3 SHPK CSH1 DSP PKNOX1 PIK3C2B KIF18A BMP6 SON TRPM3 FERMT2 RPRD2 NR2E3 TRPC1 SH3BP5 CHM TFDP1 PARP11 SUV39H2 EPHX3 TM2D1 PDE4A EZH1 NREP ESRRA FRK BANK1 HLA-C EPHB1 LRRN3 ADGRG3 REEP5 DDIT4 DPP4 MTMR10 SLC27A2 EXT1 CRHR2 EEA1 CST7 C1orf21 MTOR CASP8 OR2C1 TPSAB1 SPINK5 WWOX KLF7 AKAP13 SCN8A BAALC CAMK1G COQ8A MLANA ARID4B RUFY1 ADORA2B MAN1C1 HGD SPAG8 LYRM2 SPATS2L SYNE1 CCZ1 RPS28 PPFIBP1 CXCL8 PTPRK UFSP2 CD151 NPAS2 TMPRSS2 SLC67A2 DMWD FBLN1 TRIM10 FAM216A TNK2 TNFAIP3 GNAT1 ANXA9 HSPB6 XIAP ARK2N EFHD2 AREG STX5 WDR1 ERCC3 GTF2H1 KCNK1 MYCBP2 TBCE MTMR1 WDR82 TNPO1 IL9R ACAA2 OGT HLF LILRB4 GORASP2 APOC1 ECE2 KBTBD4 RIPK2 CA12 NR4A1 LANCL2 TSPAN13 CCR6 ITGB4 RRM2 TLN2 CYP1B1 TRAF3IP2 SCN11A LRRFIP2 SLC1A6 CCRL2 RUFY3 MYL12A PDE5A PKM CASP2 CROT GNL3L FPR3 ING1 GHRHR GRSF1 RBM15B KRT23 EDN3 KLHL22 CBLB SLITRK5 LETM1 PDCD6 BTG1 WASHC4 CD83 KYNU MTRF1L SYT11 STAP1 CCR4 ALDH2 ABI2 SEMA3C CYLD POLE3 MS4A5 TSN FAM124B TM7SF3 PRX SSH1 PPP2R1B HCCS SBNO1 RORB PSG9 VCAM1 COL6A1 HEATR6 CDK3 SYN3 BOLA2 SCNN1A MCHR1 AGPAT1 USP39 CACYBP LARGE1 TMEM248 PGPEP1 PSMD11 PDE6D CA2 CD163 GON4L CCNA2 PRDX2 TRPM6 PDE3A MPRIP AHCYL1 ESR1 DNASE2B SYNM ADNP2 TLX2 MCCC2 DLGAP4 KCND3 RBM48 CD160 HIC2 RNGTT NMT2 HERPUD1 RAP2A CHIA EFHC2 NF1 CEACAM7 KCTD14 SEZ6L KCNG1 TOX RNF130 EGR4 TMEM183A ART3 SLC6A14 LDLRAD4 SLC25A20 GFRA2 SCARB1 CTDSPL ETV1 BST2 MDH2 FSTL1 PAIP1 ELOVL4 SAP30 CYP2C9 NAV3 CTSB PPP2R3A DRC8 RAD51D SETBP1 SART3 ZSCAN12 PHC3 NRDC TZMP1 MED6 ID3 MRPS15 LDLR ITGA2B PCDH11X MAFG VDAC2 CPM IVNS1ABP ICAM4 EPB41L4A TRPC5 PA2G4 SULT1C2
Column: 1590465.f1.xlsx-all-symbol-Symbol
Caption: Table 1: all up- and downregulated differentially expressed genes  Click here for additional data file

Genes (166): NR1D1 GNAO1 ZCWPW1 TCF3 STK38 PTN GALNT10 ENC1 TRAF3IP2 MAST4 ST14 FERMT2 SERBP1 ITSN2 DHFR EFHD2 ANXA4 RRM2 PDE4D GATA3 CTBP2 CCR6 TNIP3 NPAS3 NOTCH2 KYNU SORT1 SBNO1 NUAK1 NPY1R HLF DPP4 PDE3A FRK MECOM DHODH PLSCR1 CA2 CCR9 TFDP1 ACSBG1 HOXC4 ASS1 IVNS1ABP DOCK10 NFKBIA FKBP5 SATB2 RBM15B BRD3 MID1 PPP2R3A ETV1 OTUD7B ESR1 WIPF2 DUSP6 SYNCRIP CBLB MACROH2A1 SCN3A SPRY2 CD96 COQ8A RORB KIF17 ATM MR1 LRRFIP2 GLI3 LRP1 NEK1 SSRP1 AMFR AKAP13 B3GALT2 SYT11 ZBTB7A HPSE TNPO1 SH3BP5 VCAN KLF9 OGT ARRB2 CMKLR1 CYLD SART3 HLA-C ARIH1 ANKH IL22RA1 LRRN3 CIB2 PCNX1 NOP14 FNDC3A OVOL1 MCM4 PPFIBP1 TRPC4 DDX6 MLLT10 TAL1 AHCYL1 TPD52 SP2 ZNF362 SAP30 DUSP2 TTBK2 CADM1 LARGE1 QSOX1 TNFAIP3 BMP6 SYNJ2 TRPM3 CD40 TSPAN31 BFSP1 NR1H4 PLCH1 DSP GREB1L ATP5MC2 SLA PFAS TOX EZH1 CBX4 PTPRK MSI1 SPTBN1 GTF2A1 BANK1 PRKDC CORO2B TLX2 SLC6A14 MAPK4 MYO6 CAMTA1 ICAM1 SMAD1 ASXL1 CD86 SLC7A7 KLF7 SEMA3C BTG1 CHAF1A SMG7 FANCI TRPC5 GPSM2 KDELR1 ERCC3 GFRA2 PROX1 NCOA1 MTMR3 PARP11 SCN8A KCNMA1 TSPAN13
Column: 1590465.f5.xlsx-Sheet1-gene
Caption: Table 5: the detailed information about transcription factor- (TF-) target regulatory network  Click here for additional data file

Genes (20): MID1 TRPC4 ZNF362 ZBTB7A LRRN3 GATA3 CBLB MAST4 OVOL1 ENC1 TAL1 TFDP1 SMAD1 CTBP2 QSOX1 LARGE1 FNDC3A PDE4D SCN3A GLI3
Column: PD2018-1590465.nxml--Gene
Caption: (Supplementary Table 5). The top 20 nodes with the highest degree are listed in **Table 3**  List of top 20 nodes with higher degree in transcription factor-target regulatory networkTFDP1∗ZBTB7A∗OVOL1∗SMAD1∗QSOX1∗GATA3∗ENC1FNDC3AMID1PDE4DZNF362CBLBLARGETRPC4CTBP2GLI3SCN3ATAL1LRRN3MAST4

Genes (605): MLANA ETFDH PML VCAM1 RPS14 ADGRL3 BPNT2 UCN MECOM ITGB1BP2 HFE MAFG ISG20L2 DIAPH2 RTCA ALDH6A1 COX16 NCOA3 GTF2H1 TAL1 ITGB4 CAPN6 TRPC5 DLGAP4 KPNA6 EEA1 HERPUD1 TGFBI SP100 KCND3 CHAF1A U2AF1 PAICS SPINK5 S1PR5 EPHB1 CA12 NOP14 NOTCH2 AKR1C2 SH3BP5 COG5 NPAS2 SCARB1 SLC25A20 LAP3 MSR1 EEF2 PRKDC SYN3 WWOX ZNF362 GREB1L WDR1 AHCYL1 BNIP3 FRK LARGE1 CTDSPL ENTPD3 SCN11A ID3 ASPN PTTG1 HNRNPM RAP2A HOXC4 ACE2 TNFAIP3 GRSF1 CASP2 LBP CASP8 LTK LPL GNAT1 LRRFIP1 ITGB3 MTMR10 RGS2 CD248 CD163 CCZ1 EXOSC2 PDCD6 FBXO38 CNNM2 PTN IL27RA PTEN GORASP2 CMKLR1 SBNO1 ZBTB38 NEK1 FTO SLC7A7 PLOD1 FOSB PLSCR1 ING1 DUSP2 FAM110B IVNS1ABP COG2 UFSP2 URB1 PPP1R8 SYNCRIP RGS5 ZNF500 RAD51D TSN CRHR2 SNAI2 KLF9 SLC27A2 ZBTB7A TLX2 KIF18A KLHL3 ALG8 ACOT9 COL6A1 MAP2K6 RUFY1 CA2 NF1 VPREB3 SPTLC2 HOXB2 GPR18 TRPC4 ST14 IFNW1 F2R LRP1 MAST4 POLE3 POLR2D TRIM10 MLLT10 ASMT OASL SLC1A6 RNF114 PBX2 WDR82 ECPAS DPP4 SLC12A3 GABRA5 PAPOLG LETM1 PGK1 TTBK2 GHRHR HSPB6 ECE2 TBC1D8 CEBPD SLC67A2 PROX1 LDLRAD4 SMC5 FLT3LG PDP1 SOWAHC TNPO1 OSBPL1A SON SORT1 SOCS1 ETFA HEATR6 SLC6A14 SMG7 PEX11B ERCC3 NTRK3 MACROH2A1 FERMT2 CPVL KCNMB4 PTGER3 CPM TPI1 CAMTA1 CTSB SATB2 DHFR PGPEP1 ALDH2 RAB9A MAPK14 PTPN2 FDFT1 DUSP6 SAP30 CCR6 SERBP1 SFTPB EHMT2 MINDY2 DPYSL4 ARHGEF15 PPP2R5B HPR GAL3ST4 AASDHPPT PFAS KIF5B HBA1 TNPO3 TPD52 KCNK1 CBLB SCLY PDE4D GP2 EPB41L4A CDK3 MAP4K4 FOXD1 GNL3L BPNT1 MYO10 PSPN KLC2 MTMR1 ACTL6B CST7 RPS28 LRRFIP2 ITGA2B HLA-C NMT2 DHODH IPO7 SCN3A GLYR1 GRIN2C IL1RN CASP1 PKM CCNB1 MYCBP2 NOP53 CDYL PA2G4 MMP25 TNIP3 GNAL TSC22D3 ACSBG1 RORB TRPC1 FSTL1 RSL1D1 ADORA2B SART3 MLLT11 USP33 MTOR EEF1D PHF8 TRPM6 NME8 ATG10 KIDINS220 MID1 TMPRSS2 SSX2IP MCMBP OGT BRD3 CBX5 CES1 PDE4A HOMER1 PDE5A GABARAPL2 TLN2 TSPAN13 MCF2L DNASE2B CHAT RRAGA ESR1 SOS2 ATP5MC2 BANK1 B3GALT2 PIK3C2B TNFRSF25 OLFML2B BOLA2 EIF3A NINL PDE6D NXF1 HBS1L MCCC2 NPAS3 ABI2 KLHL22 STS ABHD6 CACYBP BRCA2 USP39 HLA-G MOCS1 ZNF764 COL5A1 REEP5 RNGTT AREG SEC23IP FNDC3A MAN1C1 SSRP1 NPY1R AKAP13 IL9R KHSRP HMGXB4 PDE3A SPTBN1 TSPAN15 OAS3 NRDC SP2 FLVCR2 NR4A1 PAX2 SYNJ2 KCTD14 NR1D1 MYO6 HLA-DQB1 FGF7 BAALC MSMO1 HLF MTMR3 LDLR UBE2J1 CDC14A SMPD1 TK2 TNK2 CD40 GTF2A1 TTC9 RPA4 IL18RAP AMFR SYNGR1 PCNX1 SPRY2 CEP43 ASS1 ATM STK38 COL16A1 PHC3 TPO CD160 SCN8A HIC2 ACTN2 DDIT4 CHM BMX CCNA2 KLF7 SSH1 PSMD11 KAT6B PAIP1 SQOR EXOSC1 VCAN WIPF2 PINK1 EGR4 CD86 RPS6KA6 SERPINB3 ICAM4 CBX4 YME1L1 POLR3C NCOA1 PARP11 THPO CIB2 DYNC2LI1 RRP7A ATP1B3 RBM8A PSMD1 CALR BFSP1 CSH1 KCNG1 CADM1 CES3 SLA VDAC2 H2BC15 SIX5 AVIL PKNOX1 MR1 TRAF3IP2 PPP2R1B BMP6 TIMM17A NPM1 SYNE1 TIMP1 DTNB EZH1 SCNN1A DSP SHPK GABRR1 EDN3 ADGRA2 TRIP12 PTPRK ALKBH1 CBS ADH6 PCGF2 TCF3 CAMKMT P2RX1 RRM2 NPM3 CORO2B AGMAT FANCI CREM SRSF7 CROT TRPM3 BGN EFHD2 GNAS ABCC6 INPP4A ARIH2 STX5 CTBP2 NFKBIA FPR3 APLP2 KIF17 HIC1 CYB5A COQ8A NR1H4 FGFR3 CCR4 ARRB2 GNAI2 GATA3 GLI3 MAP2K7 GPSM2 NUDT6 BAG5 GALNT10 KYNU TRA2A EPOR CYLD SLK PRDX2 ETV1 ART3 DUSP3 ATG16L1 FKBP5 MDH2 ANXA4 CD96 PCDH17 PLK3 ACAA2 BRAP GOSR1 ECHDC3 CCR9 POLR3G AGPAT1 LRRN3 KDELR1 TFDP1 DDX6 GPR88 SUV39H2 DMWD ITSN2 ATP5F1B IRAK3 XAF1 NUAK1 PCBP3 AIMP2 BTG2 SYN1 HGD CTSZ GPR135 ASXL1 ACVR1B INPP5B RAB2A ANKH RBM15B AURKA LSM5 OR2C1 APOC1 MBD3 APPBP2 GNAO1 XIAP ARIH1 EDN1 DHX35 ARID4B CRYBA1 ICAM1 PTPRM GFRA2 DDX27 CYP1B1 DRC8 RPS2 HSPA1L CAMK1G MAPK4 HPCAL4 ENC1 CGGBP1 MCM4 PREPL PUS1 CFDP1 FBLN1 CLU CD83 HGSNAT TOX KCNMA1 IL22RA1 PEF1 SETBP1 CETP FLT3 ESRRA STAP1 SLC11A2 SMAD1 DMXL2 RSRC1 RIPK2 RNF115 OTUD7B PARP1 PPP2R3A NRP2 PPFIBP1 HPSE HADHB CD151 SEMA3C MCHR1 IL18R1 MRPS15 MANBA ZMYND11 AKTIP MTRF1L ZCWPW1 SYT11 TSPO2 ME1 DOCK10 PRELP MED6 QSOX1 MSI1 BTG1 MYL12A PLCH1 B3GALNT1 TSPAN31 CYP2C9 GDF9
Column: 1590465.f3.xlsx-ppi-degree-PPI
Caption: Table 3: the detailed information existing in protein-protein interaction (PPI) network and three subnetworks  Click here for additional data file

Genes (9): NPY1R CCR6 MCHR1 PTGER3 GPR18 FPR3 CCR9 CCR4 S1PR5
Column: 1590465.f3.xlsx-ppi-degree-Sub-network_a
Caption: Table 3: the detailed information existing in protein-protein interaction (PPI) network and three subnetworks  Click here for additional data file

Genes (7): RSL1D1 NOP53 PA2G4 RTCA GNL3L NOP14 DDX27
Column: 1590465.f3.xlsx-ppi-degree-Sub-network_b
Caption: Table 3: the detailed information existing in protein-protein interaction (PPI) network and three subnetworks  Click here for additional data file

Genes (27): HLA-C AURKA OAS3 RIPK2 SP100 CD40 PML F2R PLK3 CASP8 CDK3 RGS2 CCNA2 PRKDC BRCA2 CCNB1 VCAM1 MCM4 PARP1 GNAI2 TFDP1 ICAM1 GNAT1 CASP1 OASL RRM2 CDC14A
Column: 1590465.f3.xlsx-ppi-degree-Sub-network_c
Caption: Table 3: the detailed information existing in protein-protein interaction (PPI) network and three subnetworks  Click here for additional data file

Genes (40): STK38 TSN SERBP1 PARP11 EXOSC2 POLE3 KPNA6 ZNF264 YIPF6 ACVR1B BTG2 ACTN2 C1orf21 AGPAT1 SLC67A2 TCL1B GPR135 XIAP RNF114 HACD3 PARP1 RPRD2 KIF5B CBS MINDY2 PA2G4 PTPRK SULT1C2 PKM EDN1 APLP2 PPP2R1B EFHD2 PDE4D ASXL1 NREP SPATS2L TMEM38B NIPAL3 ATP1B3
Column: 1590465.f4.xlsx-Sheet1-Name
Caption: Table 4: the detailed information about the miRNA-target regulatory network  Click here for additional data file

Paper: PMC5852864
